Gene lists read by software from the paper's tables and supplementary files (Rummagene). Names were converted to human gene symbols, whatever the organism studied; row order is not kept.

Genes (10): ACTB CXCL8 GAPDH IL6 NLRP3 PPIA S100A8 S100A9 TLR2 TLR4
Column: 40104_2023_899_MOESM3_ESM.pdf-0-GENE_ID
Caption: was extracted by homogenising tissue in 2-mL tubes containing 0.8 mL of TRI Reagent (AM9**3**)  Additional file 3: Table S1. List of primers used for qPCR analysis

Paper: PMC10326946
